Paper: PMC8948205
Source: Rummagene, which extracts columns of genes from supplementary tables. Genes are given as human symbols even where the study used another organism, and not in the table's order.

Column: 41467_2022_Article_29189.nxml--Gene
Caption: of 35 ultra-high-performance liquid chromatography (UHPLC)-measured transferrin N-glycan traits and Haplotype Reference Consortium (HRC) r**1**  Loci genome-wide significantly associated with at least one of the 35 transferrin N-glycan traits in GWAMAMGAT5ST3GAL4B3GAT1FUT8FUT6TFFOXI1MSR1NXPE1/NXPE4HNF1A
Genes (9): HNF1A, TF, MSR1, FUT6, FUT8, B3GAT1, FOXI1, MGAT5, ST3GAL4

Column: 41467_2022_29189_MOESM4_ESM.xlsx-S1-Unnamed_1
Caption: of 35 ultra-high-performance liquid chromatography (UHPLC)-measured transferrin N-glycan traits and Haplotype Reference Consortium (HRC) r**1**  Supplementary Data 1-19
Genes (7): FUT6, ST3GAL4, B3GAT1, FUT8, MGAT5, TF, MSR1

Column: 41467_2022_29189_MOESM4_ESM.xlsx-S4-Unnamed_9
Caption: of 35 ultra-high-performance liquid chromatography (UHPLC)-measured transferrin N-glycan traits and Haplotype Reference Consortium (HRC) r**1**  Supplementary Data 1-19
Genes (9): B3GAT1, MSR1, FUT6, ST3GAL4, TF, RBFOX1, FUT8, HNF1A, MGAT5

Column: 41467_2022_29189_MOESM4_ESM.xlsx-S5-Unnamed_2
Caption: of 35 ultra-high-performance liquid chromatography (UHPLC)-measured transferrin N-glycan traits and Haplotype Reference Consortium (HRC) r**1**  Supplementary Data 1-19
Genes (14): FUT8, HNF1A, MGAT3, MGAT5, TF, MSR1, B3GAT1, TMEM121, FOXI1, ST6GAL1, ABCF2, FUT6, RUNX3, ST3GAL4

Column: 41467_2022_29189_MOESM4_ESM.xlsx-S7-Unnamed_1
Caption: of 35 ultra-high-performance liquid chromatography (UHPLC)-measured transferrin N-glycan traits and Haplotype Reference Consortium (HRC) r**1**  Supplementary Data 1-19
Genes (6): FUT6, ST3GAL4, MGAT5, FUT8, HNF1A, B3GAT1

Column: 41467_2022_29189_MOESM4_ESM.xlsx-S8a-Unnamed_20
Caption: of 35 ultra-high-performance liquid chromatography (UHPLC)-measured transferrin N-glycan traits and Haplotype Reference Consortium (HRC) r**1**  Supplementary Data 1-19
Genes (17): C12orf43, ACAD8, UNC119B, TF, DCPS, KIRREL3, SIRAL1, B3GAT1, ST3GAL4, P2RX4, OASL, RPUSD4, SPPL3, MGAT5, HNF1A, REXO2, FUT8

Column: 41467_2022_29189_MOESM4_ESM.xlsx-S8a-Unnamed_21
Caption: of 35 ultra-high-performance liquid chromatography (UHPLC)-measured transferrin N-glycan traits and Haplotype Reference Consortium (HRC) r**1**  Supplementary Data 1-19
Genes (16): KIRREL3, DCPS, SIRAL1, B3GAT1, P2RX4, RPUSD4, REXO2, ST3GAL4, MGAT5, SPPL3, FUT8, OASL, UNC119B, ACAD8, C12orf43, HNF1A

Column: 41467_2022_29189_MOESM4_ESM.xlsx-S8b-Unnamed_3; 41467_2022_29189_MOESM4_ESM.xlsx-S11b-Unnamed_3
Caption: of 35 ultra-high-performance liquid chromatography (UHPLC)-measured transferrin N-glycan traits and Haplotype Reference Consortium (HRC) r**1**  Supplementary Data 1-19
Genes (7): MGAT5, ST3GAL4, FUT8, HNF1A, B3GAT1, TF, FUT6

Column: 41467_2022_29189_MOESM4_ESM.xlsx-S8b-Unnamed_8
Caption: of 35 ultra-high-performance liquid chromatography (UHPLC)-measured transferrin N-glycan traits and Haplotype Reference Consortium (HRC) r**1**  Supplementary Data 1-19
Genes (148): NNMT, TUBB4A, NCAPD3, HYLS1, AMOTL2, RHOF, CDON, HSD11B1L, MLEC, USP28, TMEM163, ZW10, TF, COX6A1, HSPA2, GTF2F1, CHEK1, PPP1R36, DCPS, STT3A, GPR108, CAMKK2, MLLT1, SIRT4, PSMD9, TMEM108, CD70, GATC, B3GAT1, MICOS13, ARRDC5, PTPRS, RAB6B, OASL, TMPRSS5, RFX2, P2RX4, ZBTB16, MAX, SPPL3, CLPP, GPX2, ST3GAL4, UHRF1, REXO2, CCNT2, C11orf71, GCN1, DYNLL1, SETD1B, PXN, RNF34, TNFSF14, RANBP3, KHSRP, BICDL1, RAB3GAP1, SLC25A41, NCKAP5, EI24, FUT6, GPHN, PRR22, DUS3L, ACER1, COQ5, PLA2G1B, PLEKHG3, TOPBP1, C12orf43, ACMSD, ANAPC5, PSPN, JAM3, RAB35, FUT8, SRPRB, FNTB, RAB15, CABP1, DENND1C, C3, TICAM1, FUT3, SH2D3A, SAFB2, TIRAP, RBM7, TRIAP1, CEP63, MGAT5, FOXRED1, PLIN3, SPTB, HTR3A, CAPS, GLB1L2, SRSF9, SAFB, KDM4B, MSI1, TNFSF9, ANAPC13, AKAP5, VMAC, RYK, ZBTB1, ZBTB25, NRTN, LONP1, TINCR, PUS3, RPL36, FUT5, EPHB1, CFAP251, FEZ1, ORAI1, CADM1, KDM2B, P2RX7, SLCO2A1, CCDC196, NDUFA11, VPS26B, RPUSD4, UNC119B, ACADS, ALKBH7, RPLP0, HPD, POP5, THYN1, TRIP10, RNF10, HNF1A, SIRAL1, CRB3, TMEM120B, SRPRA, ACAD8, VAV1, CHURC1, KIRREL3, CDV3, MORN3, DDX25, SLC25A23

Column: 41467_2022_29189_MOESM4_ESM.xlsx-S14-Unnamed_1
Caption: of 35 ultra-high-performance liquid chromatography (UHPLC)-measured transferrin N-glycan traits and Haplotype Reference Consortium (HRC) r**1**  Supplementary Data 1-19
Genes (9): MGAT3, RUNX3, IKZF1, ST6GAL1, ABCF2, TMEM121, TXLNB, FUT6, FUT8
